Paper: PMC9428788
Gene lists read by software from the paper's tables and supplementary files (Rummagene). Names were converted to human gene symbols, whatever the organism studied; row order is not kept.

Column: fphar-13-916603.nxml--Gene
Caption: used as internal reference gene, and a list of employed primers is presented in **Table 1**  The product sizes and sequences of primers used in RT-qPCRβ-actinT1R2T1R3GαTRPM5GLUT2GLUT4GSK-3βPKPEPCKPCFASACC
Genes (9): PCK2, TAS1R3, A4GALT, TAS1R2, SLC2A4, SLC2A2, PC, FAS, TRPM5
